Gene lists read by software from the paper's tables and supplementary files (Rummagene). Names were converted to human gene symbols, whatever the organism studied; row order is not kept.

Genes (13): SNAI1, LRP6, ABCC4, APC, NOTCH3, HES1, NOTCH1, LEF1, MAML1, DVL1, ABCG2, SNAI2, HEY2
Column: IJBMS-26-594.nxml--Gene
Caption: ATC tissues compared with normal margins. All of the primer sequences are mentioned in **Table 1**  Primer sequences for the real-time PCRMAML1HEY2NOTCH1NOTCH3HES1APCCateninFZD-1GSK3-BLEF-1TCF-7DVLLRP6VIMENTINN-CADHERINSNAILSLUGE-CADHERINZEB-2OCCLUDINABCC4ABCG2

Paper: PMC10083834
